Paper: PMC4302010
Gene lists read by software from the paper's tables and supplementary files (Rummagene). Names were converted to human gene symbols, whatever the organism studied; row order is not kept.

Column: v1.xml-Table_1-Positively-correlated_genes
Genes (18): AMBP, CRAT, CTNND2, DALRD3, F7, FGFR4, MGAT5, MVK, MXD4, NFATC4, PATZ1, PCDHA5, PYGO1, RHOH, SGSM3, SLC9A1, SLCO2A1, SPDEF

Column: v1.xml-Table_1-Negatively-correlated_genes
Genes (14): BUB1, DONSON, EHBP1, GALNT2, GART, GLS, NAB1, PGM1, PICALM, PRNP, STIL, TOP2A, TTK, USP1
